Paper: PMC6008003
Source: Rummagene, which extracts columns of genes from supplementary tables. Genes are given as human symbols even where the study used another organism, and not in the table's order.

Column: aml-25-007.nxml--Gene
Caption: Table of results of allele frequency evaluation in the study groupsADH5ADH4ADH7OPRM1IPCEF1NPYDPYSL2ALDH1A1GAD2CYP2E1ANKK1HTR3BHTR2ANALCNCHRNA3SLC6A4COMT
Genes (17): COMT IPCEF1 NPY CYP2E1 ADH7 GAD2 NALCN SLC6A4 CHRNA3 ALDH1A1 DPYSL2 HTR3B ANKK1 OPRM1 ADH5 ADH4 HTR2A
